Paper: PMC11368406
Source: Rummagene, which extracts columns of genes from supplementary tables. Genes are given as human symbols even where the study used another organism, and not in the table's order.

Column: rmhp-17-2067.nxml-Table_2-Function_Number
Genes (8): F5, F8, F9, F10, ATP5PF, F3, F7, F2
